Paper: PMC2725773
Source: Rummagene, which extracts columns of genes from supplementary tables. Genes are given as human symbols even where the study used another organism, and not in the table's order.

Column: pone.0006694.s001.xls-TableS1-Unnamed_2
Caption: of V+ and V− bees (False Discovery Rate <0.05, p<0.005; gene list is in **Table S1**)  List of genes differentially expressed in the brains of V+ and V− bees. Corresponding Drosophila and Human orthologs and log2 (V+/V− ratio) expression values are shown. Genes differentially regulated in V+ and V− bees and also up- or downregulated by one or more pheromone are indicated.(0.14 MB XLS)  Click here for additional data file
Genes (352): ACE, ACVR1, ADIPOR2, AGPS, AKIRIN2, AKR1B1, ALDH1A2, ALDOA, AMD1, AMPD3, APP, AREL1, ASS1, ATIC, ATP12A, ATP5F1D, ATP5MG, ATP5PB, ATP5PD, ATP6V0A1, ATP6V1A, ATP6V1B1, ATP6V1F, ATP8B2, BAIAP3, BCKDHB, C1orf50, CALM2, CALU, CAP1, CAPSL, CASD1, CCNT1, CD151, CD82, CDC34, CDC50A, CDK9, CDYL2, CEPT1, CFTR, CHIA, CHMP2A, CHRNA9, CISD2, CLPTM1, COA5, COMMD4, COPS8, COX5A, COX6A1, COX6B1, CREBL2, CREG1, CSRP2, CTDNEP1, CTDSPL2, DAD1, DCAF7, DCPH1, DCUN1D4, DCXR, DDX3Y, DDX41, DESI2, DHPS, DHX8, DNAJB6, DNM3, DOLK, DPM1, DSCAM, DUSP7, EDF1, EIF1B, EIF4ENIF1, ELAVL2, EMSY, ENDOU, ENO2, ERBB3, ERCC5, ESS2, FAABTP, FABP3, FAF2, FAM43A, FBL, FBXL16, FDXR, FECH, FERRY3, FGF1, FHL2, FIBP, FIG4, FKBP1B, FLI1, FLVCR2, FUT8, GABARAP, GNPTAB, GNS, GPD1, GPX4, GRB14, GRWD1, GTF3C3, GUCY1B1, H2AC6, H3-3B, HDC, HECA, HGSNAT, HIGD2A, HINT1, HPGD, HPGDS, HSPE1, HTR1B, IARS1, IMMP2L, INTS5, ISCU, ISYNA1, ITFG1, JKAMP, JUP, KDSR, KIAA0930, KIF23, KLHDC4, KLHL2, KRTCAP2, LARP6, LDB3, LMF2, LMLN, LNPK, LOXL2, LRRC27, LSM7, MAP2K4, MARCHF5, MBD2, MDH2, MED10, MED15, MED31, MEGF10, METTL4, MGAT2, MGST1, MINDY4, MIOX, MORN4, MOV10L1, MPC2, MRPL2, MRPL32, MRPS24, MRPS25, MSL3, MSRB2, MVK, MYO15A, NAA50, NDUFAB1, NDUFB8, NHLRC2, NMBR, NME1-NME2, NUBPL, NUP37, NUP62CL, NUTF2, OAZ1, OGFOD3, OTUD5, OTX2, PALS1, PAQR3, PARK7, PDE11A, PDHB, PFDN5, PGP, PIGM, PKLR, PLAA, POC1A, POFUT1, POLI, POMP, POR, POU6F2, PPIB, PPIF, PPP2R2D, PPTC7, PRCP, PREB, PRKCG, PRRX2, PSMB4, PSMD3, PSME3, PTP4A1, PTPRS, PZP, QNG1, QRSL1, RACK1, RBM11, RBM4, RBX1, RCL1, REEP5, RGS7, RHOBTB2, RNASEH2A, RNF139, RNMT, ROMO1, RPL11, RPL12, RPL14, RPL19, RPL21, RPL24, RPL26L1, RPL30, RPL34, RPL35A, RPL36AL, RPL37A, RPL38, RPL3L, RPL4, RPLP1, RPRD1B, RPS10, RPS13, RPS15, RPS15A, RPS19, RPS20, RPS25, RPS6KA5, RPS8, RRAGA, RRP36, RSPH1, SAPCD2, SBF2, SCD5, SCYL3, SDHB, SDHC, SEC61G, SERINC1, SF1, SLC11A2, SLC16A10, SLC1A2, SLC25A26, SLC25A37, SLC25A44, SLC25A5, SLC26A5, SLC33A1, SLC35B2, SLC36A1, SLC45A2, SLC5A7, SLC6A15, SLC6A6, SLC75A1, SMPD1, SMYD4, SNRPD2, SNUPN, SNX8, SOCS5, SPARC, SPCS2, SPCS3, SPDYA, SPOP, SPSB4, SPTLC1, SQSTM1, SREBF1, SSRP1, STX17, STYX, SUMO1, TAMM41, TCF25, TENM1, THSD4, TIAM1, TIMM10, TIMM17A, TM2D1, TM9SF3, TMCO1, TMEM167A, TMEM258, TNK2, TOLLIP, TOP3B, TPM3, TPT1, TRMT10C, TRMT13, TRMT2A, TRPC5, TSLIG3A, TSPAN13, TTC7A, TUBA4A, TUBB1, TUBG2, TXN, TXN2, TXNDC17, TXNRD2, UBALD2, UBC, UBE2G2, UBE2I, UBL3, UBXN4, UGCG, UQCRB, UQCRC2, UQCRH, VMP1, VPS37B, WDR26, WDR74, WFDC2, WFS1, WNT5B, XPNPEP1, YPEL2, YPEL5, YWHAE, ZC3H3, ZFPL1, ZNF106
